Gene lists read by software from the paper's tables and supplementary files (Rummagene). Names were converted to human gene symbols, whatever the organism studied; row order is not kept.

Genes (5): AIF1, GFAP, MAP2, OLIG2, TMEM119
Column: EAT-59-260-s012.docx-0-antibody

Paper: PMC12884241
